Paper: PMC8433061
Source: Rummagene, which extracts columns of genes from supplementary tables. Genes are given as human symbols even where the study used another organism, and not in the table's order.

Column: main.nxml--Gene_markers
Caption: the most of marker sets of neutrophils, Th1, Th2, Treg, and T cell exhaustion (**Table 3**)  Correlation analysis between TBC1D3 and relate genes and markers of immune cells in KIRC by TIMERCD8ACD8BCD3DCD3ECD2CD19CD79ACD86CD115 (CSF1R)CCL2CD68IL10INOS (NOS2)IRF5COX2 (PTGS2)CD163VSIG4MS4A4ACD66b (CEACAM8)CD11B (ITGAM)CCR7KIR2DL1KIR2DL3KIR2DL4KIR3DL1KIR3DL2KIR3DL3KIR2DS4HLA-DPB1HLA-DQB1HLA-DRAHLA-DPA1BDCA-1 (CD1C)BDCA-4 (NRP1)CD11c (ITGAX)T-bet (TBX21)STAT4STAT1IFN-γ (IFNG)TNF-α (TNF)GATA3STAT6STAT5AIL13BCL6IL21STAT3IL17AFOXP3CCR8STAT5BTGF-β (TGFB1)PD-1 (PDCD1)CTLA4TIM-3 (HAVCR2)GZMBLAG3PDL1 (CD274)
Genes (43): BCL6, CCL2, CCR7, CCR8, CD163, CD19, CD2, CD3D, CD3E, CD68, CD79A, CD86, CD8A, CD8B, CTLA4, FOXP3, GATA3, GZMB, HLA-DPA1, HLA-DPB1, HLA-DQB1, HLA-DRA, IL10, IL13, IL17A, IL21, IRF5, KIR2DL1, KIR2DL3, KIR2DL4, KIR2DS4, KIR3DL1, KIR3DL2, KIR3DL3, LAG3, MS4A4A, STAT1, STAT3, STAT4, STAT5A, STAT5B, STAT6, VSIG4
